Gene lists read by software from the paper's tables and supplementary files (Rummagene). Names were converted to human gene symbols, whatever the organism studied; row order is not kept.

Genes (10): C12orf57 C2 C3 C4A C5 C6 C7 C9 PLAC8 SUPT20H
Column: aoi-2018-06-536.nxml--Unnamed_3
Caption: The SNR values needed to obtain a 50% intelligibility (the SRT) are given in **Table II**  SNRs needed to obtain 50% intelligibility (SRT) of words in noise and of phrases against contralateral discourse, for each bilingual or monolingual participantSubjectC1C2C3C4C5C6C7C8C9C10C11C12C13C14C15AverageMedianSD

Paper: PMC6325655
